Paper: PMC12827272
Source: Rummagene, which extracts columns of genes from supplementary tables. Genes are given as human symbols even where the study used another organism, and not in the table's order.

Column: 41467_2025_67547_MOESM4_ESM.xlsx-Figure_1h-Unnamed_1
Genes (16): ALOX12B ATXN2L C1QTNF7 CCNE1 F11R FAU FBL HINT2 HOXA7 MGAT4A PKHD1L1 PLPBP POLR1A PPP1R3F RTN4R UTP6
